Source: Rummagene, which extracts columns of genes from supplementary tables. Genes are given as human symbols even where the study used another organism, and not in the table's order.

Genes (7): MPPED1, FRMPD4, PRKN, WNT16, DNAJC15, SLC9D1, EPHA7
Column: 12868_2020_582_MOESM1_ESM.docx-3-Gene
Caption: We identified 94 DML in postmortem brain tissue specimens for plantation work exposure (**1**)  Additional file 1: Table S1. Distribution of DML in brain and blood between PD cases with 0 years of plantation work (n = 13) and PD cases with 10+ years of plantation work (n = 4). Table S2. DML with p < 0.001 and the number of associated annotated genes. Table S3. Distribution of DML in brain and blood between PD cases with 4+ OGCs (n = 4) and PD cases with 0–2 OGCs (n = 12) detected in brain tissue. Table S4. HumanMethylation450K BeadChip Analysis and Pyrosequencing correlation

Genes (31): RFC2, TRAPPC9, GID8, ARRB2, RNASE2, WRAP73, HOXD3, SLC6A20, SNTG2, CHD3, KNDC1, SPAG5, QPRT, AK2, MEDAG, LHX8, PPP2R2C, WNT16, SORCS2, MYO10, ZMYND10, SGK1, MAPT, VTI1A, POR, CCNB3, DNAJB6, ENTPD8, SLC23A2, TOX2, EXOC2
Column: 12868_2020_Article_582.nxml--Gene
Caption: CpG loci could possibly be also applicable as a predisposing biomarker for PD (Table **8**)  Concordant genes with CpG SNPs associated with exposures in brain and bloodBloodC1QTNF7DNAJC15CORO7TMCO3MPPED1C14orf182

Genes (16): CD47, DMRT1, AP2A2, DNAJC15, LEUTX, CCDC124, EPHA4, SMAD3, NRN1L, TBC1D8B, TENM2, BIN1, GABRB3, ATXN7L1, CNNM2, FLRT2
Column: 12868_2020_Article_582.nxml--Gene_name

Genes (5): C1QTNF7, DNAJC15, SLC9D1, MPPED1, CORO7
Column: 12868_2020_Article_582.nxml--Gene_symbol

Genes (34): NID1, URAD, CSMD2, UNKL, PPP1R36, CYP26C1, HERC1, TBX10, PKP3, PRDM6, RFX4, TFAP2E, PARD6B, PTGDS, HID1, IQSEC1, NRIP2, MICAL2, ANO7, ZNF251, CPSF6, GALNT10, CCDC152, C3orf18, HLA-DMA, LYPD6B, CELSR1, ITPKA, GGT1, ING5, SELENOT, STK32C, OLFML3, COL16A1
Column: 12868_2020_582_MOESM2_ESM.xlsx-Brain_Plant_3_vs_0-UCSC_REFGENE_NAME
Caption: multiple test correction p < 0.001 (Additional file 1: Table S1 and Additional file **2**)  Additional file 2. ANCOVA models used and Annotated lists of all DML with p < 0.001 from ANCOVA analysis. DML with p < 0.0001 are in bold. SNPs and their distances from the query base are indicated as well as the masking suggestions by Zhou et al for the Japanese population (based on SNPs w/in last 5 bases and other possible probe issues including mapping accuracy. FALSE = no issues)

Genes (304): TNPO1, ADGRG7, KCTD14, GNAI2, TOR4A, KALRN, USP12, LHX8, GID8, CD81, EHD1, TNRC18, S100P, DBH, ANKRD34C, DNAJB6, ARPP19, ADGRB1, GPR78, PCDH17, TRPA1, GLCCI1, VPS53, ACTN2, BCL2, KCNA1, BDKRB2, PDYN, ITGB3BP, ZMYND10, HOXD1, CYB5B, UBXN4, IRAK2, ITPR3, SRCIN1, BMX, PCYT1A, FMOD, DNAI1, THSD4, TRIM40, STOX2, SGK1, CCL18, SFMBT2, FAM228A, OTX1, TM4SF18, MYBPC3, BCDIN3D, ZNF782, GET4, HSCB, EXOC2, KIF18A, KNDC1, WDR27, SPAG5, DBX1, MYH10, SACK1F, POLQ, ABCC2, PRND, ABHD14A, AQP11, DENND3, WRAP73, OR1G1, CCDC15, SLC35F1, COX7C, CMC1, CACHD1, CHST11, KLK9, COL4A4, PPP1R27, TRRAP, CAMTA1, PPP1R13B, KIF26B, EFR3A, FBXL16, PLPPR3, DOCK10, ASPSCR1, HDAC4, ZFP37, RHBDL3, VPS18, SLC8A2, PLCD4, ERC2, NANOS3, TUBGCP6, NLRP6, GGA2, IGFBP2, LMBR1L, GRIN2B, AK2, GLTP, SEMG1, NGF, TMEM132C, RSPRY1, GPR6, HOXD3, TEAD1, CFAP91, SDHAF3, RAD54B, OPCML, CFAP58, LPA, ARX, FRMPD4, TRPM2, POLE, QTGAL, TBC1D25, DLX5, CSPG5, NUP93, TUBA4A, ATP2C2, BAHCC1, EPS15L1, EEF1A2, SHROOM3, MTA1, AIG1, LRRC14, COL23A1, SKIC2, RNASE2, XYLT1, VTI1A, LMO7, RASAL2, ARHGEF10, SYT9, EVI5, SHLD1, ARSJ, RADIL, IFI35, NT5E, CNN1, TSNARE1, TAF4, R3HCC1L, NECAB2, CIT, HDAC1, CYS1, COL4A2, CD160, NADSYN1, MTLN, METRNL, LETM1, RNF130, OLIG3, TBX15, IRF4, ADAMTS12, ADGRA1, TRA2A, DOCK4, NUTM1, MSANTD3, RBFOX3, NR2F2, COQ8A, IFT25, MPP7, TMEM131, TIMP2, NUBP1, RNASE10, SNTG2, RAVER1, RAB20, SLC25A43, SH3TC2, IDNK, TRPV3, CLVS2, KRT34, GATAD2A, EXO5, SNRNP200, AKAP12, GPANK1, HOXC9, ZC3H3, LBP, ELK3, RPP21, ARL4C, NEUROG1, LAGE3, TBC1D16, GOLGA3, PCP4, MAP3K14, HAND2, ZNF177, ATP4A, ATP8A2, AOPEP, INPP5A, CLEC2L, TNXB, FBXL18, TBX19, RCSD1, UBR5, LPCAT1, EEFSEC, MEGF10, PRKCE, DAB2IP, ZAR1L, PSMB2, RANGAP1, NUAK1, RNF222, TNS3, CACNA1S, SGPP2, SCAMP2, VPS52, NALCN, DNAH17, ELF5, TRERF1, RRM2, GALNT2, BAK1, CTXN2, MYO10, CARS2, JARID2, TUBB, MEIS1, DICER1, DNAJC16, PDE7B, MYO1H, SBNO2, ANKRD11, ASPG, WWP1, GPR119, WIZ, TRIM27, UBR4, IGF2R, BRSK1, SACK1H, OVGP1, BPIFC, SPTBN4, UBASH3B, ADRA1D, LIMK1, NRN1, HAUS7, UQCRH, KASH5, HOXB3, CAVIN2, SORCS2, FNDC7, WNT5B, MECOM, RASA3, CCR6, ALOX12, BRSK2, MEDAG, OR4M1, SLC30A3, POR, IMP4, QPRT, CA13, SLAMF8, HOXC4, SND1, CYP1B1, HK2, NOD1, PAG1, PCSK2, H1-8, KSR2, CRLF1, GNAO1, SSBP2
Column: 12868_2020_582_MOESM2_ESM.xlsx-Blood_Plant_3_vs_0-UCSC_REFGENE_NAME

Genes (30): MAPK8IP2, BZW1, MAP4K2, TNPO1, DRC2, SPIRE2, SSU72, DNAJC15, NANP, JARID2, LHFPL5, RALBP1, COX7B, HACD1, TRIM28, SLC25A28, ADM2, ATXN3L, LMBRD1, TCEAL2, LMF1, COA6, WDR90, TBCD, INSM1, SOX21, IRF2BP1, NEURL3, ABCC5, MIXL1
Column: 12868_2020_582_MOESM2_ESM.xlsx-Brain_OGC_2_vs_0-UCSC_REFGENE_NAME

Genes (73): NGB, TNFRSF11A, CCND1, GMDS, POLA2, ASTE1, ZYG11A, PDIA4, TCP11L2, CLRN3, OR2Z1, LY6G5C, FRMD4A, FARS2, SLC49A3, PSKH2, TNXB, COL1A1, GCN1, DMRT1, GIN1, PTK6, SERINC1, AP2A2, EOMES, CCDC124, CAMTA1, LGI3, IGHMBP2, ITIH3, ARMH1, DENND5B, CHPF2, METTL4, PSPH, KRTAP2-1, SYNGR3, LEUTX, EXOC2, SLC45A1, NXPH2, TENM2, STIM1, C1orf216, HDAC4, EPHA4, NRN1L, EP400, OR5P2, PGGHG, MAML2, DAB1, FLRT2, MAP1B, MTMR12, SNAP47, PGRMC1, HS3ST6, SLC28A2, MXD4, RFK, KCNN3, CHRNA5, TFAP2B, STRN, FAM50B, NR2E1, TAF4, PRKCG, HGS, SOX5, SEMA4G, ZBTB33
Column: 12868_2020_582_MOESM2_ESM.xlsx-Blood_OGC_2_vs_0-UCSC_REFGENE_NAME

Paper: PMC7350633
